Paper: PMC8087678 (part 2 of 4)
Source: Rummagene, which extracts columns of genes from supplementary tables. Genes are given as human symbols even where the study used another organism, and not in the table's order.

Column: 41467_2021_22720_MOESM5_ESM.xlsx-Sheet1-Unnamed_1
Caption: PRC2−-CGI gene class, which is considered to have relatively ubiquitous expression across different cell types**3**  Supplementary Data 3
Genes (2166): AACS, AAK1, ABCA7, ABCB8, ABCB9, ABCC1, ABCC10, ABCC5, ABCD1, ABHD11, ABHD3, ABHD5, ABI2, ABL2, ACAD11, ACAD8, ACBD6, ACBD7, ACCS, ACD, ACER2, ACOT7, ACP6, ACSL4, ACTL10, ACTMAP, ACTR3B, ACTR5, ACY1, ACYP1, ADAM10, ADAM9, ADAMTS10, ADAMTS3, ADAT2, ADAT3, ADCY6, ADGRL1, ADSS1, AEN, AFAP1, AFMID, AGAP1, AGBL2, AGBL3, AGO2, AGTRAP, AIF1L, AJUBA, AKAP5, AKR1B1, AKT3, ALDH4A1, ALG1, ALG10, ALKBH6, AMACR, AMER1, AMMECR1, AMOT, AMPD2, ANKEF1, ANKRD13B, ANKRD13D, ANKRD16, ANKRD37, ANKRD52, ANKRD65, ANKS3, ANKS6, ANKZF1, ANLN, ANO8, ANOS1, ANTKMT, ANTXR1, AP1G2, AP1M2, AP1S3, AP4M1, AP5Z1, APH1B, APOLD1, AR, ARG2, ARHGAP19, ARHGAP23, ARHGAP26, ARHGAP33, ARHGAP39, ARHGAP4, ARHGAP42, ARHGAP44, ARHGAP9, ARHGEF1, ARHGEF10, ARHGEF11, ARHGEF16, ARHGEF18, ARHGEF2, ARHGEF39, ARID3A, ARID3B, ARL16, ARL2, ARL4A, ARL4C, ARL6IP6, ARMC9, ARNT2, ASAH2B, ASAP1, ASF1B, ASNS, ASPHD1, ASPHD2, ASPM, ASPSCR1, ATAD2, ATAD3A, ATAD3B, ATAD5, ATF7-NPFF, ATG16L2, ATP13A2, ATP1B3, ATP6V1E2, ATP8B3, ATPSCKMT, ATXN7L2, AUNIP, AURKA, AURKB, AVEN, AVL9, AXIN1, B3GALNT2, B3GALT4, B3GAT1, B3GNT7, B4GALNT4, B4GALT4, B9D1, B9D2, BAG2, BAIAP2L1, BAMBI, BANK1, BARD1, BBC3, BBS12, BCAS4, BCAT1, BCL11B, BCL2L12, BCL9, BCL9L, BEND3, BEX2, BEX4, BHLHA15, BICD1, BICDL1, BID, BIN2, BIRC3, BIRC5, BLACAT1, BLM, BLTP2, BOLA3, BPHL, BRD3OS, BRD9, BRI3BP, BRIP1, BRIX1, BRSK1, BTK, BUB1, BUB1B, BZW2, C10orf95, C11orf98, C17orf100, C17orf107, C17orf113, C18orf54, C19orf73, C1QTNF6, C1orf159, C1orf198, C1orf35, C1orf56, C1orf74, C2, C20orf96, C21orf58, C2CD3, C2orf15, C4orf46, C5orf34, C6orf132, C6orf52, C8orf76, C9orf40, CABCOCO1, CABLES2, CABYR, CACNA1H, CACNA2D1, CACNB1, CACYBP, CAD, CALHM2, CAMKK1, CAMKMT, CAMSAP2, CAMSAP3, CAPN10, CAPN15, CAPN5, CARD11, CARMIL1, CARNS1, CARS2, CASP2, CBFA2T2, CBL, CBLC, CBX1, CBX2, CBX5, CBX6, CCDC102A, CCDC112, CCDC120, CCDC127, CCDC134, CCDC137, CCDC138, CCDC14, CCDC148, CCDC154, CCDC157, CCDC160, CCDC18, CCDC191, CCDC24, CCDC28B, CCDC34, CCDC40, CCDC51, CCDC6, CCDC68, CCDC77, CCDC97, CCHCR1, CCM2, CCNA2, CCNB1, CCNB2, CCNE1, CCNF, CCNG2, CCNJL, CCNL2, CCZ1, CD200, CD274, CD58, CDC20, CDC25A, CDC25C, CDC42BPG, CDC42EP3, CDC45, CDC6, CDC7, CDCA2, CDCA3, CDCA4, CDCA5, CDCA7, CDCA7L, CDCA8, CDH3, CDIN1, CDK1, CDK16, CDK18, CDK19, CDK2, CDK5, CDK5R1, CDK8, CDKL5, CDKN2D, CDON, CDR2L, CDS1, CELSR2, CELSR3, CENATAC, CENPE, CENPF, CENPH, CENPI, CENPK, CENPL, CENPM, CENPN, CENPO, CENPP, CENPQ, CENPS, CENPT, CENPU, CENPW, CEP112, CEP131, CEP15, CEP152, CEP170, CEP250, CEP290, CEP295, CEP41, CEP43, CEP55, CEP72, CEP76, CEP85, CEP89, CERS3, CERS5, CERS6, CFAP119, CFAP144, CFAP221, CFAP251, CFAP263, CFAP36, CFAP53, CFAP69, CFAP90, CGN, CHAC1, CHAC2, CHAF1A, CHAF1B, CHD3, CHD7, CHEK1, CHEK2, CHFR, CHIC1, CHKA, CHKB, CHML, CHMP4C, CHN1, CHORDC1, CHRNA5, CHRNB1, CHST6, CHST7, CHTF18, CIAO3, CIB2, CIBAR1, CIMIP2C, CIP2A, CIT, CITED4, CKAP2, CKAP2L, CKB, CKS1B, CLASRP, CLBA1, CLCN4, CLCN5, CLDN4, CLDN7, CLGN, CLIP3, CLK2, CLK4, CLN3, CLPB, CLSPN, CLTRN, CMC2, CMSS1, CMTM3, CMTM4, CNIH4, CNOT6, CNTN1, COG2, COL16A1, COL21A1, COL26A1, COMTD1, COQ3, CORO1A, CORO7, COX19, COX20, COX4I2, CPAMD8, CPAP, CPOX, CPSF4, CPT1B, CRACD, CRB3, CREB3L1, CRIM1, CRIP3, CRISPLD1, CSAD, CSKMT, CSNK1E, CSNK1G1, CSPP1, CSRP2, CSTF2, CSTPP1, CTBP2, CTH, CTNNA2, CTPS1, CTSC, CTTNBP2, CTTNBP2NL, CTU1, CTU2, CTXN1, CUL7, CXCL3, CYB561, CYB561D1, CYB5R2, CYFIP2, CYP2S1, CYP2W1, CYRIB, CYTH2, CYTL1, DAB2IP, DAGLB, DAPK1, DARS2, DBF4B, DBN1, DBNDD1, DCAF13, DCAF16, DCDC2, DCK, DCLRE1B, DCLRE1C, DCTN5, DCUN1D1, DDIAS, DDR1, DDX10, DDX11, DDX39A, DDX39B, DDX55, DECR2, DENND1B, DENND2C, DENND4B, DEPDC1, DEPDC1B, DEPTOR, DERL3, DHFR, DHRS11, DHX34, DHX35, DHX37, DIAPH2, DIAPH3, DIPK1A, DIRAS1, DISC1, DLG3, DLG4, DLG5, DLGAP5, DMD, DMTF1, DNA2, DNAAF1, DNAAF3, DNAJC10, DNAJC2, DNAL1, DNAL4, DNM1, DNMT1, DNMT3A, DNMT3B, DOCK6, DOHH, DONSON, DPCD, DPEP2, DPH7, DPY19L1, DRC10, DRC3, DRC4, DRC9, DROSHA, DSC2, DSCC1, DSEL, DSG2, DSN1, DSTYK, DTD1, DTL, DTNA, DTX3, DTYMK, DUS4L, DUSP14, DXO, DYNLT2B, DYRK1B, DYRK2, DZIP1, DZIP1L, E2F1, E2F3, E2F5, E2F7, E2F8, E4F1, ECT2, EDA, EDIL3, EEF1AKMT1, EEF1E1, EEIG2, EFHC1, EGLN2, EGLN3, EHHADH, EHMT2, EIF2AK2, EIF4A1, EIPR1, ELAPOR2, ELK4, ELMO3, ELOVL4, EMB, EMC6, EMC9, EME1, EME2, EML2, ENAH, ENO2, ENO3, ENPP3, ENTPD7, ENTPD8, ENTREP3, EOLA1, EPCAM, EPHA7, EPHX3, EPN3, EPPK1, EPS8L1, ERBB3, ERCC6L, ESCO2, ESPL1, ESRP1, ESRP2, ETV1, ETV4, ETV6, EVPL, EXO1, EXOC6B, EXOSC2, EXOSC3, EXPH5, EZH2, FAAP24, FABP5, FADD, FADS1, FADS2, FADS3, FAM117B, FAM131A, FAM135A, FAM161A, FAM171A1, FAM171A2, FAM171B, FAM193B, FAM217B, FAM219B, FAM221A, FAM222B, FAM3B, FANCA, FANCB, FANCC, FANCD2, FANCG, FANCI, FANK1, FAR1, FAXC, FBF1, FBLIM1, FBLN1, FBN3, FBXL18, FBXL19, FBXL2, FBXO17, FBXO41, FBXO44, FBXO45, FBXO5, FBXW9, FCHSD1, FDX2, FEN1, FER, FGD1, FGD6, FGFR1, FGFR4, FGGY, FHOD1, FIGN, FIGNL1, FIRRM, FKBP11, FLVCR1, FMNL2, FMNL3, FNBP1L, FNDC3B, FOLH1, FOXA3, FOXM1, FOXRED2, FOXS1, FRAS1, FRMD6, FSAF1, FSCN1, FSIP1, FUOM, FUT6, FUT8, FZD3, FZD5, FZD6, FZD7, FZD8, G6PC3, G6PD, GAB2, GABBR1, GABRB3, GALE, GALK1, GALNS, GALNT12, GALNT6, GALNT7, GAMT, GAN, GAREM2, GCA, GCHFR, GCLM, GCSH, GDAP1, GDF15, GEMIN2, GEMIN8, GEN1, GET4, GFER, GINS1, GINS2, GINS3, GINS4, GIT1, GIT2, GK, GLA, GLDC, GLI2, GLS, GLYCTK, GMDS, GMIP, GMNN, GMPPB, GNB1L, GNG4, GNPDA2, GNPNAT1, GON4L, GPATCH2, GPC2, GPC3, GPC4, GPD2, GPR107, GPR143, GPR176, GPR180, GPR19, GPRC5B, GPRIN1, GPS2, GPSM1, GPSM3, GPT2, GRAMD1A, GRB14, GRHL2, GRPEL2, GRTP1, GSDMA, GSTA4, GSTCD, GSTM2, GSTM4, GTF2IRD1, GTPBP2, GTPBP3, GTPBP8, GTSE1, GULP1, H1-4, H2AC11, H2AC17, H2AC20, H2AC25, H2AC7, H2AC8, H2AX, H2BC11, H2BC21, H2BC26, H2BC9, H3C10, H3C4, H3C6, H4C16, H4C4, H4C5, H4C8, HACD1, HAPLN3, HASPIN, HAUS5, HAUS6, HAUS7, HAUS8, HCN3, HDAC10, HDAC11, HDAC2, HDAC4, HDAC7, HDGFL3, HEATR1, HELLS, HELZ2, HIF1AN, HILPDA, HIP1R, HJURP, HK1, HK2, HMBS, HMGB3, HMMR, HNF1A, HOMER1, HOMER3, HOOK2, HPDL, HPN, HROB, HSD11B1L, HSD17B1, HSD17B6, HSD17B7, HSPG2, HVCN1, HYAL3, HYLS1, ICA1, IFFO1, IFI27L1, IFNAR2, IFNLR1, IFT140, IFT172, IFT52, IFT56, IFT57, IFT80, IFT81, IGF1R, IGF2BP2, IGF2BP3, IGSF3, IKBIP, IL4I1, ILDR1, INAVA, INCENP, INO80E, INPP5D, INPP5E, INPP5F, INTS7, INTS8, IPO4, IPPK, IQCC, IQCE, IQCK, IQGAP1, IQGAP3, IRF7, IRX2, ISYNA1, ITGA6, IZUMO4, JADE2, JADE3, JAG1, JARID2, JMJD4, JMJD7-PLA2G4B, JPT1, JRK, JRKL, KANSL1L, KATNIP, KCNH2, KCNJ11, KCNJ14, KCNK1, KCNT2, KCTD13, KCTD14, KCTD6, KCTD7, KDM5B, KHDC1, KHDC4, KHDRBS3, KIAA0753, KICS2, KIF11, KIF13B, KIF14, KIF15, KIF18B, KIF1A, KIF20A, KIF20B, KIF21A, KIF21B, KIF22, KIF2A, KIF2C, KIF3A, KIF3C, KIF4A, KIF7, KIF9, KIFC1, KIFC2, KIRREL1, KLC2, KLF13, KLF7, KLF8, KLHDC9, KLHL13, KLHL23, KLHL42, KLHL5, KLK8, KMT5C, KNDC1, KNL1, KNOP1, KNSTRN, KNTC1, KPNA2, KPTN, KRABD3, KREMEN2, KRT19, KRT86, KRTCAP2, KRTCAP3, KSR1, KYAT1, L1CAM, L2HGDH, L3HYPDH, LAMA5, LARGE2, LARP6, LBHD1, LCA5, LCMT1, LCN12, LCOR, LDAF1, LDB1, LDOC1, LEMD1, LENG9, LGR4, LHFPL2, LIAT1, LIG1, LIG3, LIMK1, LIMK2, LIN37, LINGO1, LIPT2, LLGL1, LMBR1L, LMCD1, LMNB1, LMNB2, LMNTD2, LMTK3, LNP1, LNPEP, LPAR2, LPCAT1, LPCAT4, LPXN, LRATD2, LRCH4, LRFN1, LRFN4, LRP12, LRP8, LRR1, LRRC14, LRRC23, LRRC3, LRRC37B, LRRC45, LRRC46, LRRC61, LRRC75A, LRRC75B, LRRC8B, LRRFIP2, LRRN1, LRWD1, LSM12, LSM8, LTB4R, LTBP1, LTO1, LUC7L, LY6K, LYAR, LZTS2, LZTS3, MACIR, MAD1L1, MAD2L1, MAD2L2, MAFG, MAG, MAGIX, MAGOHB, MAMSTR, MAP1B, MAP3K1, MAP3K10, MAP3K12, MAP3K13, MAP3K14, MAP3K9, MAP4K1, MAP4K2, MAP4K3, MAP6D1, MAP7, MAP7D3, MAP9, MAPK3, MAPK8IP3, MARK1, MARK2, MARS2, MARVELD2, MARVELD3, MAST2, MASTL, MATCAP1, MB21D2, MBLAC1, MBOAT2, MCF2L, MCM10, MCM2, MCM3, MCM4, MCM5, MCM6, MCM8, MCRIP2, MCTS2, MDK, MDM4, ME2, MED15, MED22, MED25, MEGF6, MEST, METTL1, METTL18, METTL27, METTL8, METTL9, MEX3A, MEX3B, MFAP2, MFGE8, MFHAS1, MFSD12, MICAL1, MICALL2, MICB, MIER2, MINDY2, MIS18A, MIS18BP1, MKI67, MMACHC, MMD, MME, MMP17, MMS22L, MND1, MNMIP1, MOB3A, MOB3B, MOCS3, MOK, MORN5, MPHOSPH9, MPZL1, MREG, MRGBP, MRM1, MRNIP, MROH1, MROH6, MRPL13, MRPS23, MRPS30, MRTFA, MSANTD3, MSH2, MSH5, MSH6, MSI1, MSI2, MSRB3, MST1R, MSTO1, MTA3, MTBP, MTCL2, MTCP1, MTERF1, MTFP1, MTFR1, MTFR2, MTG1, MTHFD1L, MTHFD2, MTMR2, MUC2, MUC6, MUTYH, MVD, MXD3, MYBL2, MYCN, MYEF2, MYH10, MYH14, MYL5, MYLIP, MYNN, MYO19, MYO5C, MZF1, MZT2A, N4BP2L1, N4BP3, NAA25, NAA40, NAALADL2, NABP1, NABP2, NADSYN1, NARF, NAT14, NAT9, NBEAL2, NCAPD2, NCAPG, NCAPH, NCDN, NCK2, NCOR2, NCS1, NDC1, NDC80, NDE1, NDOR1, NDRG3, NDUFA9, NDUFAF6, NECAB3, NECTIN1, NEIL3, NEK11, NEK2, NELL2, NEMP1, NEO1, NF2, NFATC4, NFE2L3, NFKBID, NFKBIE, NFKBIZ, NFXL1, NHSL3, NIPA1, NIPAL3, NIPSNAP2, NIT2, NKRF, NLGN2, NLN, NME1, NME1-NME2, NMI, NOCT, NOL12, NOP16, NOPCHAP1, NOTCH3, NPC1, NPEPL1, NPHP3, NPHP4, NPM3, NPRL3, NQO1, NQO2, NR2C2AP, NR6A1, NRBP2, NREP, NRIP1, NRM, NRSN2, NRTN, NSD1, NSD2, NSMCE2, NSUN5, NT5C3A, NT5DC2, NT5DC3, NTAQ1, NTHL1, NTM, NUAK2, NUDCD1, NUDT1, NUDT17, NUDT8, NUF2, NUFIP1, NUMBL, NUP107, NUP155, NUP37, NUP62, NUP62CL, NUP93, NUPR2, NUSAP1, NVL, NXN, OAZ3, OCLN, ODAD4, ODF2L, OFD1, OIP5, OLFM2, OPLAH, OPN3, ORAI2, ORC1, ORC6, OSCAR, OSCP1, OTUB2, OTUD6B, P2RX4, P3H1, P3H3, P3H4, P4HTM, PABPC1L, PACC1, PACRGL, PACS1, PAFAH1B3, PAGR1, PAK1, PALB2, PALM, PAM16, PANK1, PAPSS1, PAQR3, PAQR4, PARD6A, PARD6G, PARPBP, PASK, PBK, PBLD, PC, PCBP4, PCCB, PCK2, PCNX2, PCNX3, PCSK4, PCYOX1L, PDCD2L, PDE5A, PDE6B, PDE7A, PDE9A, PDF, PDGFC, PDGFD, PDK1, PDK3, PDLIM7, PDP1, PDPN, PDSS1, PEDS1, PELI1, PF4, PFDN4, PFDN6, PFKFB2, PFKFB4, PFKM, PGAP4, PGBD1, PGBD5, PGM2L1, PHC1, PHETA1, PHF21B, PHF6, PHGDH, PHKA2, PHKG2, PHLDA1, PHLDB2, PHLDB3, PHYKPL, PIAS3, PIDD1, PIERCE1, PIERCE2, PIGC, PIGS, PIGX, PIM2, PIMREG, PINX1, PIP5K1C, PIP5KL1, PITPNM1, PJVK, PKM, PKMYT1, PKN3, PKP2, PKP3, PLA2G6, PLAAT3, PLAG1, PLCB3, PLCB4, PLCH1, PLCH2, PLD2, PLD6, PLEKHB2, PLEKHG2, PLEKHG4B, PLEKHG6, PLK4, PLOD2, PLOD3, PLPP2, PLPPR3, PLS1, PLXNA1, PLXNA3, PLXNB3, PMAIP1, PMEL, PMEPA1, PMF1-BGLAP, PMM2, PNMA1, PNMA8A, POC1A, PODXL, POGK, POLA1, POLB, POLD1, POLD3, POLD4, POLE2, POLG2, POLM, POLQ, POLR1B, POLR1G, POLR3D, POLR3G, POMT2, POP1, POP4, PORCN, POU5F1, PPAN, PPAT, PPFIA1, PPIH, PPM1H, PPM1N, PPOX, PPP1R13L, PPP1R16A, PPP1R37, PPP1R9A, PPP2R3A, PRAG1, PRAME, PRC1, PRDM11, PRDM4, PRELID3A, PRICKLE3, PRIM1, PRKCZ, PRKD2, PRKRIP1, PRKX, PRMT2, PRMT2IP, PRMT3, PROCA1, PROSER1, PROSER3, PRPF40B, PRR11, PRR12, PRR19, PRRT2, PRRT3, PRSS16, PRSS21, PRSS27, PRTFDC1, PRXL2B, PSAT1, PSD3, PSMC3IP, PSMG3, PSPH, PSRC1, PTCD1, PTGFRN, PTK6, PTK7, PTPN13, PTPN14, PTPRZ1, PTRH2, PTS, PTTG1, PUS1, PUS7, PUSL1, PXDN, PXYLP1, PYCR1, PYCR3, PYGO2, QPCTL, QRICH2, QSER1, QSOX2, QTGAL, R3HDM1, RAB11FIP1, RAB24, RAB34, RAB3D, RAB3IP, RAB42, RABEP2, RABIF, RABL2A, RABL2B, RABL6, RAC3, RACGAP1, RAD18, RAD51, RAD51AP1, RAD51D, RAD54B, RAD54L, RADX, RAE1, RAI14, RALGPS1, RALGPS2, RANBP17, RAP2A, RARG, RASL11B, RASSF2, RASSF8, RAVER1, RAVER2, RBL1, RBM11, RBM28, RBM34, RBM47, RBM8A, RCC1, RCCD1, RCE1, RCL1, RCN2, RCOR2, RDH10, REC8, RECQL4, REEP2, RELB, RELL2, REX1BD, REXO5, RFC3, RFC4, RFC5, RFWD3, RFX5, RFXANK, RGL2, RGL3, RGS12, RGS17, RGS5, RHBDD3, RHBDF1, RHBDF2, RHNO1, RHOBTB2, RHOV, RHPN1, RIBC1, RIC8B, RIGI, RIMKLB, RIPK2, RMI1, RMI2, RNASE4, RNASEH2A, RNASET2, RND2, RNF166, RNF168, RNF208, RNF24, RNF32, RNF44, RNF8, RNFT2, ROBO1, ROR1, RP9, RPA3, RPGRIP1L, RPL22L1, RPL36A, RPL39L, RPP21, RPP40, RPS6KL1, RPUSD3, RRM2, RRP12, RRP9, RSRP1, RTKN, RTKN2, RTL10, RTL6, RTL8B, RTN2, RTN4R, RTTN, RUFY2, RUNDC1, RUNDC3A, RUSC1, RUVBL1, S1PR4, SAAL1, SAC3D1, SACK1D, SACK1E, SACK1G, SACK1H, SACS, SALL4, SAMD14, SAMD15, SANBR, SAP30, SARS2, SASS6, SBF1, SBK1, SCAMP5, SCD, SCMH1, SCN9A, SCNN1A, SDCBP2, SDHAF3, SDK1, SDR42E1, SEC61A2, SEH1L, SEL1L3, SELENOI, SEM1, SEMA3C, SEMA3G, SEMA4C, SEMA6A, SEMA6B, SETD4, SETD6, SFI1, SFN, SFRP2, SFXN2, SFXN5, SGO1, SGO2, SGSM2, SH2B2, SH3BP2, SH3GLB2, SH3PXD2B, SH3RF2, SH3YL1, SHC2, SHC4, SHCBP1, SHISA9, SHKBP1, SHROOM2, SHROOM4, SINHCAF, SIPA1L3, SIRAL2, SIRT7, SIX4, SKA1, SKA3, SKP2, SLC10A3, SLC12A9, SLC16A1, SLC16A13, SLC16A5, SLC17A9, SLC18B1, SLC19A1, SLC1A5, SLC22A15, SLC25A10, SLC25A15, SLC25A19, SLC25A22, SLC25A24, SLC25A29, SLC25A33, SLC25A35, SLC25A36, SLC26A2, SLC26A6, SLC27A3, SLC27A5, SLC29A2, SLC2A1, SLC2A6, SLC33A2, SLC35D4, SLC35E3, SLC36A1, SLC37A4, SLC38A1, SLC38A12, SLC38A6, SLC38A7, SLC39A10, SLC39A3, SLC39A4, SLC39A6, SLC41A1, SLC43A2, SLC44A2, SLC44A3, SLC45A3, SLC45A4, SLC49A3, SLC4A8, SLC52A2, SLC5A1, SLC5A3, SLC5A6, SLC61A1, SLC67A1, SLC67A2, SLC68A1, SLC6A15, SLC6A6, SLC6A9, SLC75A1, SLC7A1, SLC9A1, SLC9A7, SMARCA4, SMARCD1, SMC2, SMC4, SMC6, SMCR8, SMG9, SMIM1, SMIM13, SMIM3, SMTN, SMYD5, SNAPC1, SNAPC4, SNPH, SNRPD1, SNX10, SNX27, SNX29, SNX8, SOCS1, SOCS7, SORD, SORT1, SOX12, SOX15, SOX2, SPACA6, SPAG4, SPAG5, SPAG8, SPAST, SPATA17, SPATA33, SPATS2, SPC24, SPC25, SPDL1, SPECC1, SPI1, SPIN4, SPINDOC, SPINT1, SPINT2, SPIRE2, SPMIP4, SPMIP5, SPNS1, SPRED1, SPRING1, SPRY4, SPSB2, SQLE, SRC, SRCAP, SRD5A1, SRD5A3, SRMS, SRRM3, SRXN1, SS18L1, SSX2IP, STARD4, STARD5, STC2, STEAP1, STIL, STK10, STK11IP, STK17B, STK36, STK39, STMN1, STMN3, STPG1, STRA8, STRBP, STRIP2, STX6, STXBP2, STXBP4, STYK1, SUCO, SULT4A1, SUSD6, SUV39H1, SUV39H2, SWAP70, SYCE1L, SYCE3, SYNGAP1, SYNGR1, SYT11, SYTL1, TACC3, TAF1A, TAF1C, TAF4, TAF4B, TAFA5, TAP2, TARBP1, TAX1BP3, TBC1D10B, TBC1D16, TBC1D22B, TBC1D31, TBC1D7, TBCCD1, TBKBP1, TBX6, TC2N, TCEAL3, TCF19, TCF3, TCF4, TCF7, TCFL5, TCOF1, TCTN2, TDG, TDP1, TDRD6, TDRKH, TEAD2, TEC, TEDC2, TENM3, TEPSIN, TES, TESMIN, TET3, TEX10, TFAP4, TFRC, TGDS, TGIF2, THEMIS2, THNSL1, THNSL2, THRA, THUMPD2, TIAM1, TICRR, TIGD1, TIGD5, TIMELESS, TIMM8A, TIPIN, TK1, TLCD1, TLCD3A, TLCD5, TLE6, TM6SF2, TM7SF2, TMC6, TMC7, TMCC1, TMED3, TMEM102, TMEM107, TMEM120B, TMEM131L, TMEM132A, TMEM144, TMEM160, TMEM164, TMEM165, TMEM177, TMEM182, TMEM184B, TMEM198, TMEM200A, TMEM201, TMEM216, TMEM231, TMEM237, TMEM238, TMEM41A, TMEM45A, TMEM65, TMEM67, TMEM79, TMEM87A, TMSB15A, TMTC2, TMTC3, TNFRSF12A, TNFRSF21, TNFRSF4, TNNC2, TNNI3, TNNT1, TONSL, TOP1MT, TOP2A, TOPBP1, TOR2A, TOX, TP53BP1, TP53I11, TP53I3, TPBG, TPCN2, TPD52, TPGS1, TPK1, TPM1, TPM2, TPRN, TPX2, TRAF2, TRAIP, TRAM1L1, TRAM2, TRIM11, TRIM29, TRIM3, TRIM45, TRIM52, TRIM59, TRIM65, TRIO, TRIP10, TRIP13, TRMT2A, TRMT6, TRMU, TRNP1, TROAP, TRPC1, TRPS1, TRPV3, TRPV4, TSC22D4, TSEN2, TSEN54, TSNARE1, TSNAXIP1, TSPAN10, TSPAN17, TSPYL2, TSSK6, TTC13, TTC21A, TTC39B, TTC9, TTF2, TTK, TTLL1, TTLL3, TTPAL, TTYH3, TUBA1A, TUBA3D, TUBB2B, TUBB3, TUFT1, TULP3, TUSC3, TUT1, TWNK, TYMS, TYRO3, TYSND1, U2AF1L4, UBE2C, UBE2S, UBE2T, UBE3D, UBXN11, UBXN7, UCHL1, UCHL3, UCK2, UFSP1, UHRF1, UMPS, UNC119, UNC119B, UNC5D, UNKL, UPF3B, UPP1, UQCC2, UQCC3, URB1, URB2, USB1, USP21, USP28, USP31, USP35, USP54, USPL1, UTP14A, UTP25, UVSSA, UXS1, VAMP1, VANGL2, VASH2, VAV2, VEGFA, VGLL4, VLDLR, VMO1, VOPP1, VPS45, VRK1, VSIG10, VWCE, WASF1, WDHD1, WDR12, WDR24, WDR27, WDR35, WDR4, WDR53, WDR54, WDR62, WDR74, WDR90, WFDC3, WFS1, WWC1, WWTR1, XKRX, XPNPEP3, XPO4, XPO5, XPR1, XRCC2, XRCC3, XRCC4, XXYLT1, YAE1, YBX2, YBX3, YEATS2, YJEFN3, YOD1, YPEL1, ZAP70, ZBED5, ZBED8, ZBTB35, ZBTB4, ZC2HC1A, ZC3H3, ZC3H8, ZDHHC1, ZDHHC13, ZDHHC23, ZDHHC7, ZDHHC8, ZFAND2A, ZFP41, ZFP64, ZFP69B, ZGLP1, ZIC2, ZMAT1, ZMAT3, ZMIZ2, ZMYND19, ZNF107, ZNF112, ZNF114, ZNF121, ZNF138, ZNF14, ZNF142, ZNF185, ZNF213, ZNF219, ZNF251, ZNF28, ZNF280C, ZNF281, ZNF292, ZNF296, ZNF30, ZNF300, ZNF316, ZNF320, ZNF322, ZNF334, ZNF335, ZNF337, ZNF341, ZNF354A, ZNF367, ZNF384, ZNF426, ZNF43, ZNF432, ZNF446, ZNF468, ZNF473, ZNF48, ZNF485, ZNF488, ZNF496, ZNF497, ZNF512, ZNF517, ZNF525, ZNF528, ZNF530, ZNF532, ZNF547, ZNF57, ZNF580, ZNF581, ZNF593, ZNF594, ZNF605, ZNF607, ZNF611, ZNF618, ZNF630, ZNF639, ZNF646, ZNF668, ZNF669, ZNF678, ZNF681, ZNF682, ZNF692, ZNF695, ZNF696, ZNF697, ZNF70, ZNF701, ZNF707, ZNF71, ZNF711, ZNF714, ZNF74, ZNF766, ZNF771, ZNF775, ZNF785, ZNF786, ZNF8, ZNF813, ZNF816, ZNF827, ZNF83, ZNF836, ZNF841, ZNF888, ZNF92, ZNF93, ZP3, ZSCAN12, ZSWIM4, ZWINT

Column: 41467_2021_22720_MOESM4_ESM.xlsx-Sheet1-Supplementary_Data_2_Upregulated_PRC2_-CGI_genes_across_different_cancer_types
Caption: In addition to this hypermethylated group, more than 35% of PRC**2**  Supplementary Data 2
Genes (1387): A4GALT, AADAT, ABCA1, ABCA3, ABCC3, ABCC4, ABCC8, ABCG1, ABHD17C, ABLIM1, ABLIM2, ABLIM3, ABR, ABTB2, ABTB3, ACAN, ACE, ACHE, ACOT4, ACRBP, ACSL6, ACSS1, ADA, ADAM12, ADAM15, ADAM19, ADAM23, ADAM8, ADAMTS14, ADAMTS15, ADAMTS2, ADAMTS9, ADAMTSL2, ADAMTSL4, ADAP1, ADAP2, ADCK5, ADCY1, ADCY3, ADCY5, ADCY7, ADGRA2, ADGRB2, ADGRG6, ADORA1, ADORA2B, ADRA1B, ADRA2A, ADRA2C, AFAP1L1, AGAP2, AGAP3, AGTR1, AHNAK2, AIFM2, AIFM3, AK4, AK5, AKR7A3, ALDH1A3, ALDH3A1, ALKAL1, ALKAL2, ALOX12, ALOX5, ALS2CL, AMIGO2, AMN, AMPD3, ANGPTL4, ANKRD29, ANO1, ANO4, ANPEP, ANXA2R, APBB1, APBB1IP, APCDD1, APLN, APLP1, AQP5, ARFGEF3, ARHGAP22, ARHGAP27, ARHGAP36, ARHGAP45, ARHGEF17, ARHGEF25, ARHGEF37, ARHGEF4, ARHGEF6, ARID5A, ARL10, ARL9, ARSI, ARTN, ARVCF, ASCL2, ASIC1, ASPNAT, ATP10A, ATP2A3, ATP2B2, ATP2C2, ATP6V1C2, ATP7B, AUTS2, AVPR1B, AZIN2, B3GALNT1, B3GNT4, B3GNT5, B3GNT9, B4GALNT1, B4GALNT3, BACE2, BAHCC1, BAIAP3, BARX1, BARX2, BATF3, BCL11A, BCL2, BCL2L10, BCL7A, BEAN1, BEND4, BHLHE41, BICC1, BIK, BLVRA, BMAL1, BMERB1, BMP1, BMP2, BMP4, BMP6, BMP7, BMP8A, BMP8B, BMPR1B, BNC1, BTC, BTNL9, C14orf132, C1QL1, C1QL4, C1QTNF12, C1orf53, C2CD4B, C2CD4C, C2orf72, C3orf70, C3orf80, CA12, CA8, CACNA1D, CACNA2D2, CACNA2D3, CACNB3, CACNG4, CADPS, CAMK1D, CAMK2B, CAMK2N2, CARMIL2, CASZ1, CAVIN3, CBLN1, CBLN3, CBR3, CBX8, CCDC170, CCDC57, CCN3, CCNA1, CCNE2, CCNI2, CCNO, CCSAP, CD109, CD34, CD38, CD44, CD70, CD8A, CDCP1, CDH11, CDH13, CDH2, CDH4, CDH6, CDHR1, CDK6, CDKN2A, CDKN2B, CDKN2C, CDYL2, CEBPA, CELSR1, CEMIP, CENPA, CERCAM, CES4A, CFAP184, CGAS, CGREF1, CHAD, CHCHD6, CHL1, CHODL, CHRD, CHRM3, CHST1, CHST13, CHST15, CHST3, CHST8, CHSY3, CIITA, CIMAP1B, CITED1, CLCF1, CLDN1, CLDN10, CLDN23, CLIC6, CLIP4, CLMB, CLSTN1, CLTCL1, CMPK2, CMTM7, CMTM8, CNKSR3, CNNM1, CNTNAP2, COCH, COL12A1, COL13A1, COL15A1, COL23A1, COL27A1, COL4A2, COL5A1, COL8A2, COL9A2, COL9A3, COMP, CORO6, COXFA4L2, COXFA4L3, CPLX1, CPM, CPNE5, CPNE7, CPVL, CPXM1, CR2, CRABP2, CRACDL, CRACR2B, CRAMP1, CREB5, CRIP1, CRLF1, CRMP1, CRYBG1, CSGALNACT1, CSPG5, CST6, CTNND2, CTSV, CTXND1, CUEDC1, CXCL1, CXCL14, CXCL6, CYGB, CYP1B1, CYP24A1, CYP26B1, CYP27B1, CYP4X1, CYS1, DACH1, DACT2, DAGLA, DBNDD2, DCBLD1, DCLK1, DCLK2, DDIT4L, DEGS2, DENND2D, DENND3, DEPDC7, DGAT2, DGKA, DGKH, DGKZ, DIO3, DIRAS2, DIRAS3, DKK1, DKK3, DLGAP4, DLK2, DLL4, DLX1, DLX3, DLX5, DLX6, DMRT2, DNAH11, DNAJC22, DNAJC6, DNASE1L2, DOCK10, DOCK2, DOCK8, DOK1, DPP4, DPYSL3, DPYSL4, DSC3, DSCAML1, DTNB, DTNBP1, DUOX1, DUOXA1, DUOXA2, DUSP10, DUSP18, DUSP2, DUSP4, DUSP5, DUSP7, DUSP9, DYNC1I1, DYSF, E2F2, EBF2, ECE2, ECEL1, EDARADD, EDNRA, EEF1A2, EEPD1, EFCC1, EFNA2, EFNA3, EFNA5, EGFL6, EGFLAM, EHBP1L1, EIF5A2, ELF4, ELFN2, ELOVL2, ELOVL7, EMID1, EMILIN2, EN1, ENC1, ENDOD1, ENTPD2, ENTPD3, ENTREP2, EOGT, EOMES, EPB41L4A, EPHA10, EPHB2, EPHB3, EPHB6, EPHX4, EPOP, EPSTI1, ERFE, ERG, ERICH5, ERMP1, ERO1B, ERVMER34-1, ESPN, ETNK2, ETV7, EVA1A, EVA1C, EVC, EVC2, EVL, EVX1, EXOC3L4, EYA2, F12, F2R, F2RL1, F3, FA2H, FAIM, FAM110A, FAM167A, FAM174B, FAM20A, FAM222A, FAM43A, FAM53B, FAM78A, FAM78B, FAM81A, FAM89A, FAR2, FAS, FAT1, FBLN7, FBN2, FBXL16, FBXL8, FBXO32, FERMT1, FEV, FEZ1, FGF12, FGF18, FGFR3, FGFRL1, FGR, FHDC1, FHOD3, FIBCD1, FJX1, FKBP9, FLI1, FLNC, FLRT2, FLT3, FMNL1, FNDC1, FNDC10, FNDC4, FOSL1, FOSL2, FOXA1, FOXC1, FOXC2, FOXD1, FOXE1, FOXF1, FOXF2, FOXJ1, FOXK1, FOXL1, FOXO6, FOXQ1, FRMD4A, FRMD5, FRZB, FSTL3, FSTL4, FUT4, FZD1, FZD10, G0S2, GAB3, GABBR2, GABRB2, GABRD, GABRE, GAD1, GAL, GALNT10, GALNT14, GALNT18, GAS2L3, GAS7, GASK1A, GATA2, GATA3, GBGT1, GCH1, GCLC, GCNT4, GDA, GDF6, GDPD5, GFOD1, GFPT2, GFRA3, GGTA1, GIPC3, GJB2, GJB3, GJB6, GLIPR2, GLIS1, GLIS3, GLRB, GLRX2, GLT1D1, GLTPD2, GLYATL1, GMPR, GOLGA8A, GOLGA8B, GPD1L, GPR153, GPR157, GPR160, GPR161, GPR27, GPR37, GPR39, GPR4, GPRC5A, GPSM2, GRAMD1B, GRAMD2A, GREB1, GREB1L, GREM1, GRHL1, GRID1, GRIK3, GRK5, GRM8, GRP, GSAP, GSC, GSDME, GUCY1B1, GYPC, HAGHL, HAP1, HCK, HECW2, HERC5, HES2, HES4, HEY1, HEY2, HEYL, HHEX, HID1, HLA-G, HLX, HNF1B, HNF4G, HOMER2, HOPX, HOXA1, HOXA10, HOXA11, HOXA3, HOXA4, HOXA6, HOXA9, HOXB3, HOXB5, HOXB8, HOXB9, HOXC10, HOXC11, HOXC13, HOXC4, HOXC8, HOXC9, HOXD10, HOXD8, HOXD9, HPCAL4, HPSE, HR, HRH1, HRH2, HRK, HS3ST1, HS3ST2, HS3ST3A1, HS6ST2, HSF4, HSPA12A, HSPA4L, HTR7, HTRA3, ICAM5, IER5, IER5L, IFFO2, IFITM10, IGDCC4, IGF2, IGSF21, IHH, IKZF1, IKZF3, IL10RA, IL11, IL15, IL15RA, IL17RB, IL18R1, IL1RAP, IL20RA, IL36R, IL7, IMPDH1, INA, INHBB, INKA1, INSM1, IQANK1, IQSEC2, IRAK2, IRF5, IRF8, IRX4, IRX5, IRX6, ITGA11, ITGA2, ITGA3, ITGA4, ITGA5, ITGB1BP1, ITGB2, ITGB4, ITIH5, ITPKA, ITPR3, JAG2, JCAD, JHY, KANK4, KAZALD1, KCNAB1, KCNC2, KCNF1, KCNG1, KCNH3, KCNIP3, KCNJ2, KCNJ3, KCNJ4, KCNK15, KCNK3, KCNK5, KCNK6, KCNMA1, KCNQ1, KCNQ3, KCNQ4, KCNS3, KCNV1, KCP, KCTD1, KDELR3, KIAA0513, KIAA1549L, KIF12, KIF26B, KL, KLF5, KLHDC8A, KLHL14, KLHL17, KLHL29, KLHL35, KLK10, KLRG2, KRT7, LAD1, LAMA1, LAMA3, LAMA4, LAMP3, LAMP5, LAYN, LBH, LBX2, LEF1, LFNG, LGI2, LGR5, LIMCH1, LIMD2, LIN9, LIPG, LMO7, LONRF2, LOX, LOXL1, LOXL3, LPAR3, LPL, LRATD1, LRIG3, LRP4, LRRC10B, LRRC20, LRRC26, LRRC27, LRRC8C, LRRK2, LRRN2, LRRTM1, LTBP2, LTF, LURAP1L, LUZP2, LY75, LYL1, LYPD1, LYPD6, LYPD6B, LZTS1, MACROD2, MACROH2A1, MACROH2A2, MAL, MALL, MAMLD1, MANEAL, MAP2, MAP3K21, MAP7D1, MAP7D2, MAPK11, MAPK12, MAPK13, MAPK8IP2, MARCHF1, MARCHF3, MARCHF9, MATCAP2, MATK, MATN3, MCAM, MCOLN2, MCTP2, MDFI, ME1, ME3, MECOM, MEIS2, MEIS3, MELTF, MESP1, MESP2, METRN, MFSD6, MGARP, MGAT3, MICAL2, MICAL3, MISP3, MITF, MLF1, MLLT3, MLLT6, MLXIPL, MMEL1, MMP11, MMP28, MN1, MNX1, MOCOS, MORC4, MOXD1, MPP3, MRAP2, MRAS, MSC, MSX1, MSX2, MT1F, MT3, MTCL1, MX1, MYB, MYO10, MYO15B, MYO3A, MYO5B, MYRF, NAGS, NALCN, NALF2, NANOS3, NANP, NAV1, NAV2, NCALD, NCAPD3, NCCRP1, NCMAP, NCR3LG1, NEBL, NEFL, NEK3, NES, NEURL1, NEURL1B, NFATC2, NGEF, NGF, NGFR, NHS, NHSL2, NIBAN1, NICOL1, NID1, NID2, NIPAL1, NIPAL4, NKAIN2, NKAIN4, NKD1, NKD2, NKX3-1, NLRC5, NMU, NMUR1, NOC3L, NOD1, NOL3, NOL4L, NOTUM, NPAS2, NPAS3, NPDC1, NPL, NPM2, NPNT, NPTX2, NPTXR, NPW, NR1D1, NR5A2, NRARP, NRCAM, NRG1, NRG3, NRIP3, NRP2, NRXN2, NSG1, NT5E, NTN1, NTRK2, NUDT18, NUP210, NXNL2, NXPH4, OAS3, OBSCN, OGDHL, OLFM1, OLFML2A, OLFML2B, ONECUT2, OSBP2, OSBPL10, OSBPL3, OSBPL5, OSR2, OTX1, OVOL1, OVOL2, OXGR1, OXTR, P2RY2, P2RY6, P3H2, P4HA2, P4HA3, PADI2, PAG1, PAM, PANX2, PAPLN, PAQR5, PAQR8, PARM1, PARP12, PAX8, PAX9, PCDH10, PCDH19, PCDH7, PCDHGC3, PCED1A, PCED1B, PCGF1, PCGF2, PCP4L1, PCSK1N, PCSK2, PCSK6, PCSK9, PDE3A, PDE4A, PDE4C, PDGFA, PDGFB, PDLIM2, PDX1, PGF, PGGHG, PHF19, PHLDA2, PHLDA3, PHLDB1, PHYHIPL, PIEZO2, PIGZ, PIK3AP1, PIK3CD, PIK3IP1, PIK3R5, PITPNM3, PITX1, PITX2, PIWIL4, PKDCC, PKIB, PKP1, PLA2G7, PLA2R1, PLAAT1, PLAGL1, PLAU, PLD1, PLD4, PLEK2, PLEKHG1, PLEKHG4, PLEKHG5, PLEKHN1, PLEKHO1, PLLP, PLPP4, PLPPR1, PLXDC1, PLXNA4, PLXNC1, PM20D2, PNMA2, PNMT, POGLUT2, POMC, POPDC3, POU2AF3, POU2F2, POU2F3, POU3F1, PPFIA3, PPFIA4, PPM1E, PPM1F, PPP1R14C, PPP1R1B, PPP1R3G, PPP2R2C, PRDM1, PRELID2, PRICKLE1, PRIMA1, PRKD1, PROB1, PROM1, PROSER2, PROX1, PRR15, PRR16, PRR5, PRR5L, PRRX1, PRSS12, PRSS23, PSD4, PSMB9, PSMG4, PSTPIP2, PTCHD4, PTGER2, PTGFR, PTHLH, PTPRE, PTPRJ, PTPRT, PTPRU, PYY, QPCT, QRFPR, RAB11FIP5, RAB26, RAB31, RAB33A, RAB37, RAB3A, RAB40B, RAB6B, RAD9A, RAET1G, RAI1, RAI2, RAMP1, RAP1GAP, RAP2B, RAPGEF5, RARRES1, RASD2, RASEF, RASGEF1A, RASGRF1, RASGRP1, RASGRP2, RASL12, RASSF10, RASSF5, RBM24, RBP1, RBP4, RBP7, RCSD1, REEP1, REEP4, REEP6, RELN, RELT, RERG, RET, RFX2, RGMA, RGS10, RGS11, RGS19, RGS20, RHBG, RHCG, RHOBTB1, RIBC2, RIMKLA, RIMS4, RIN3, RIPK3, RIPK4, RIPPLY3, RNF157, RNF207, RNF212, RNF227, RNF39, ROR2, RPP25, RSPO4, RSRC1, RTN1, RTN4RL1, RTN4RL2, RUNX1, RUNX2, RUNX3, S1PR5, SACK1B, SAMD11, SAMD4A, SAMD5, SAPCD2, SARM1, SATB2, SBSPON, SCARA3, SCARB1, SCARF2, SCD5, SCGB3A1, SCIN, SCML1, SCML2, SCN1B, SCN4B, SCNN1B, SCNN1G, SCRN1, SCTR, SCUBE3, SDK2, SDR16C5, SEC31B, SECTM1, SELENOM, SEMA3B, SEMA3F, SEMA4F, SEMA5B, SEMA6C, SEMA7A, SEPTIN3, SEPTIN5, SEPTIN8, SERPINE2, SFRP4, SFTA2, SFXN3, SGPP2, SH2D5, SH3RF3, SHC3, SHF, SHH, SHISA2, SHISA3, SHOX2, SHROOM1, SHTN1, SIDT1, SIM2, SIX1, SIX2, SKAP1, SLC12A2, SLC12A8, SLC15A1, SLC16A11, SLC16A14, SLC16A3, SLC16A6, SLC1A1, SLC1A2, SLC1A4, SLC22A3, SLC22A31, SLC22A4, SLC22A5, SLC24A3, SLC27A2, SLC27A6, SLC30A2, SLC34A2, SLC35D3, SLC35F2, SLC35F3, SLC35G1, SLC35G2, SLC37A1, SLC37A2, SLC38A3, SLC39A8, SLC43A3, SLC47A1, SLC4A11, SLC5A8, SLC60A1, SLC6A1, SLC6A11, SLC6A20, SLC6A3, SLC7A4, SLC9B2, SLCO2A1, SLCO3A1, SLCO4A1, SLFN11, SLFN13, SLIT1, SLIT2, SMAD3, SMAD6, SMAD9, SMAGP, SMARCD3, SMC1B, SMIM32, SMKR1, SMOC1, SMOX, SMPD3, SMYD2, SNORC, SNTB1, SNX22, SORCS2, SOWAHA, SOWAHB, SOX14, SOX21, SOX8, SOX9, SP5, SP6, SPA17, SPAG1, SPATA18, SPEF2, SPEG, SPHK1, SPINK2, SPIRE1, SPNS2, SPOCK1, SPOCK2, SPON2, SPTBN2, SPTSSB, SRCIN1, SRGAP1, SRSF12, SSH2, SSPN, SSTR1, SSTR2, ST14, ST6GAL2, ST6GALNAC5, ST8SIA4, STAC, STEAP3, STK17A, STK32C, STMN2, STMND1, STON2, STX1A, STXBP1, STXBP6, SUSD1, SUSD4, SYK, SYNDIG1, SYNGR3, SYNJ2, SYNM, SYT12, SYT17, SYT7, SYT9, SYTL2, TACC1, TACC2, TACSTD2, TAMM41, TAP1, TBC1D30, TBX1, TBX15, TBX2, TBX3, TBXAS1, TEAD4, TEDC1, TENM4, TESC, TEX30, TFAP2A, TFAP2C, TFAP2E, TFCP2L1, TFPI2, TGFA, TGFB1, TGFB2, TGFBI, THBS4, THPO, THSD1, TLL1, TLR2, TLR5, TM6SF1, TMC5, TMCC2, TMEM106C, TMEM108, TMEM117, TMEM121, TMEM130, TMEM151A, TMEM163, TMEM171, TMEM178A, TMEM178B, TMEM200B, TMEM215, TMEM229B, TMEM233, TMEM44, TMEM51, TMEM54, TMEM59L, TMEM61, TMEM62, TMEM74B, TMEM91, TMOD2, TMPRSS2, TNFAIP8, TNFRSF10A, TNFRSF10C, TNFRSF11A, TNFRSF13C, TNFRSF18, TNFRSF19, TNFRSF25, TNFSF9, TNIK, TNK1, TNK2, TOX2, TOX3, TP73, TPD52L1, TPPP3, TRABD2A, TRAF5, TRIB3, TRIM17, TRIM36, TRIM47, TRIM7, TRIM9, TRMT9B, TRPM2, TSHZ3, TSPAN15, TSPAN18, TSPAN5, TTC39A, TTC6, TUB, TUBB6, TWIST1, TXNRD3, TYMP, UAP1L1, UBE2QL1, UCN, ULBP1, ULBP2, ULBP3, UNC5A, UNC5B, UPK3A, USH1C, VANGL1, VASH1, VAT1L, VAV3, VAX2, VDR, VEGFC, VSNL1, VWA2, WDR86, WHRN, WIPF3, WNK2, WNK4, WNT10A, WNT11, WNT2, WNT3, WNT4, WNT5A, WNT5B, WNT6, WNT7A, WNT7B, WNT9A, XYLB, ZBTB7C, ZCCHC12, ZFP3, ZFPM1, ZIC1, ZMYND10, ZMYND15, ZNF276, ZNF385B, ZNF467, ZNF469, ZNF703, ZNF704, ZSWIM5, ZYG11A
